Paper: PMC7820865
Source: Rummagene, which extracts columns of genes from supplementary tables. Genes are given as human symbols even where the study used another organism, and not in the table's order.

Column: bbz130.nxml-Table-Unnamed_0
Caption: covered. The application of the three-level scale to each criterion is presented in Table **1**  Definition of the three-level scale for the evaluation for each criterionCriteriaP1P2P3T1T2T3T4T5T6T7D1D2D3F1F2F3F4F5F6F7F8F9F10F11F12F13
Genes (15): DIO3, ATP5PF, DIO2, F9, F8, F11, CD4, F10, CD1A, F5, F12, F7, F2, SLC25A5, F3
